Paper: PMC2360506
Gene lists read by software from the paper's tables and supplementary files (Rummagene). Names were converted to human gene symbols, whatever the organism studied; row order is not kept.

Column: 95-6603307a.nxml--Unnamed_0
Genes (5): MMP8, MMP2, MMP9, TIMP1, MMP7
